Paper: PMC11026629
Source: Rummagene, which extracts columns of genes from supplementary tables. Genes are given as human symbols even where the study used another organism, and not in the table's order.

Column: DataSheet_1.docx-0-Gene
Genes (23): CDC42, IL10RA, LPIN2, ADAR, NLRC4, OTULIN, NLRP1, MVK, IL10, IL10RB, MEFV, IL36RN, IFIH1, NLRP3, LACC1, CARD14, NOD2, NCSTN, ARPC1B, ADA2, IL1RN, NLRP12, AP1S3

Column: DataSheet_1.docx-0-Gene_1
Genes (23): TRNT1, RNASEH2B, TNFRSF1A, PSMB9, PSMG2, PLCG2, PSTPIP1, TREX1, RNASEH2C, STING1, WDR1, PSMB8, RNASEH2A, POMP, RIPK1, RNF31, TNFAIP3, PSMB4, PSMA3, SAMHD1, RELA, RBCK1, TNFRSF11A
